Paper: PMC8700427
Source: Rummagene, which extracts columns of genes from supplementary tables. Genes are given as human symbols even where the study used another organism, and not in the table's order.

Column: cells-10-03586.nxml--Unnamed_1
Caption: (CGC) considering the 190 samples from young and elderly HGSOC and TNBC appear on **Table 2**  Top 20 most commonly affected oncogenes (OG) and tumor suppressor genes (TSG) across HGSOC and TNBC (young -Y and elderly -Y). Bold: significant p-valueGeneTP53MUC16CSMD3PIK3CAKMT2CNF1ATMBIRC6LRP1BMUC4CLTCL1BRAFBRCA2CREBBPGRM3MED12METNOTCH1RB1ZFHX3
Genes (64): NR4A3 UBR5 WAS KMT2A CTNNB1 CTNNA2 ACVR1 FLT3 BCL6 PSIP1 NUP98 CDH17 CALR CHST11 MACC1 PREX2 JAK3 CTNND2 FLI1 BCL11A STIL EGFR MUC4 MECOM GRM3 OGN PAX3 FOXP1 LPP CSF1R TSHR CRTC1 HLF ARHGAP5 CCR7 MET KIT BRD4 FGFR4 RET AFF4 CHD4 H3-3A SGK1 IL6ST DDIT3 ACKR3 AFF3 PPM1D ATF1 BCL9 H3C2 MUC16 ERBB2 KAT6A CDH10 CSF3R BCL3 CACNA1D XPO1 MPL SETDB1 A1CF ALK

Column: cells-10-03586.nxml--Unnamed_2
Genes (68): LZTR1 BCOR BAZ1A DNMT3A TET2 AXIN1 ARID2 DDX3X CLTCL1 ARHGAP26 ERCC3 CNTNAP2 BLM BRCA2 BARD1 MYH9 POLE MED12 CDH11 DROSHA PTPRC ARID1B WNK2 CDX2 ASXL2 ATM KDM5C ABI1 ASXL1 SPOP LRP1B DNM2 SLC34A2 ATR ATP2B3 CDH1 ARHGEF12 ZFHX3 CNOT3 AMER1 CYLD CDH10 CSMD3 KAT6B XPC LRIG3 CIITA NDRG1 SMC1A NRG1 RAD17 FAT4 NTHL1 FAT1 EP300 CDC73 CLTC ATRX ZMYM3 CCDC6 ARID1A ACVR2A MLH1 KMT2C BAP1 EIF3E PTPN13 GPC5

Column: cells-10-03586.nxml--Unnamed_3
Genes (26): NOTCH1 IRS4 TBL1XR1 FOXO3 NTRK1 CREBBP ELF4 BCL9L MAP3K13 BTK BIRC6 TBX3 NOTCH2 LEF1 BCORL1 RHOA KMT2D STAT5B RAD21 FES NFE2L2 RECQL4 CUX1 TP53 TET1 POLQ
